Source: Rummagene, which extracts columns of genes from supplementary tables. Genes are given as human symbols even where the study used another organism, and not in the table's order.

Genes (9): CCL5 CD14 CD8A CSTA LEF1 MNDA S100A12 TRAT1 VCAN
Column: media-1.pdf-3-TCF7

Genes (26): BIRC5 CD8A CD8B CDCA7 CDKN1C CMTM5 DERL3 GNG11 ITM2C JCHAIN MACF1 MS4A7 MZB1 NAPSA NELL2 PLD4 PRF1 RRM2 S100B SERPINF1 SYNE1 SYNE2 TCF7L2 TGFBR3 TNFRSF17 TYMS
Column: media-1.pdf-4-Unnamed_1

Paper: PMC11100619
